Source: Rummagene, which extracts columns of genes from supplementary tables. Genes are given as human symbols even where the study used another organism, and not in the table's order.

Genes (135): CPEB2 IL6R SNCAIP RHEB PKHD1 HS6ST3 STIM1 SPECC1 FZD10 SLC10A7 ATOH8 OR5D18 ATP1A1 ADAMTS12 KBTBD12 SNRPN GNA14 CD109 GLS LAMA4 PHF3 GPR18 SH3TC1 PPTC7 DLG1 PPP6R2 AKAP1 RASA2 MBNL2 UCK2 AGAP3 DNAJC5B DCAF15 PDE11A OTX1 PRR23A GRM4 MKRN3 NCAPH2 IL12A ADNP2 PTPRK RMI2 ACTR3B RAP2A ZNF677 IQANK1 MCPH1 PRKG2 SERPINE2 CALB2 VPS28 TSPAN14 SH3PXD2A FOXN3 DYDC1 POT1 TM9SF2 SLC39A10 ATP2B1 SCHIP1 MDGA2 FAT4 GXYLT1 NFATC2IP NKX2-6 CLEC10A CNTNAP3 OLR1 ABTB1 MLC1 ERMAP KHDRBS2 SCRT1 TMPRSS11D LCORL UNC13B MISP3 KCNK10 SNAP25 FHIP1B NAALADL2 PIK3CB HSD17B3 TMEM192 TMEM260 ANGPT2 ZNF154 EEFSEC WDR86 ACSM3 DEFB112 IQCM MROH1 ALX4 THBS2 TAMM41 OR4A16 TRIM48 NDN SORCS1 BCL2 PGBD5 APLF PRRC2A TUNAR NGLY1 ELFN2 LSM8 LTB FOXA2 PGAP2 PAG1 SQOR KIF2B FMO1 FREM3 PRXL2A MYOCD IRX3 RRP1 EPPK1 CEP170 COP1 PMAIP1 FAT3 UBE2QL1 OPLAH CMKLR1 FBXL7 DLGAP1 PLPP4 RBBP8 MTERF1 RUVBL1
Column: 12864_2022_8512_MOESM2_ESM.xlsx-Table_S4-Table_S4_SweeD_PSGs_in_Nigerian_cattle_detected_at_the_empirical_99th_percentile_threshold_level
Caption: with an average of ~ 4.87 × depth coverage that ranged between 4.33 to 6.**2**  Additional file 2

Genes (1328): LRP1 PRKCE CCDC82 PTCH1 IL18RAP MYT1 ATP10D ZNF354A GLRA1 TWF2 TSSK4 NRG3 IL16 CRAMP1 TCIRG1 NOL4 SCHIP1 ARRDC2 LYZL1 VSIG10L2 SHB TULP4 GLI3 ITPRID2 OPCML EXOC6B TRPM3 CMC1 RASSF3 PRRX2 FAM135B TMT1B PARD3B ATP6V1G3 ODC1 JRK NMNAT1 OPA1 PTPRU OR52E6 SNAPC3 PRR18 KL GDAP1 SUGCT TIPE3 FGF10 SFN DRC1 PTPRB PSMB7 COL16A1 MARCO CD48 NEFL COG5 HPCA TOR1AIP2 NOX5 KATNBL1 BARHL2 DOLK ATP1B3 DOCK4 FNDC5 GUCD1 ANKS1B ABCB5 CPT1B SERPINB5 SETDB1 PCDHA13 NUP188 PEX19 PHPT1 ITIH2 PATJ GPHN CORIN TBC1D16 BACH2 P4HA3 TSLP PDP1 FANK1 SEMA3C STAG1 TBL3 CPM KLF7 TICAM1 IZUMO3 RBP7 ARHGEF26 CXADR CTNND2 GDF10 ADAMTS12 KCNU1 GAS7 CARF FOXN3 SLC5A3 UBE2Q2 ACTR3 SEMA3D N4BP2 COLEC12 ELL RDH10 NMBR RBMS2 ZNF839 URM1 HERC6 SERPINA6 TERB2 ZCCHC24 PCLO ZMIZ2 CELF1 ZNF784 MAN1C1 TSNARE1 MIPOL1 TMPRSS5 KAT6B TH SRI PAH MEGF11 GLI2 VEPH1 PTPN12 SLC66A2 CLCN2 BCL11B RTN3 RAPGEF6 NETO2 THSD4 CD276 R3HDM2 EDC4 PIGG QDPR SLC35E2B ANKRD34C PPHLN1 FCHSD2 LTBR PBLD NXPH4 POU4F1 HSD17B6 SLC52A2 STC1 MTF2 HADHA TMEM237 AQP7 SLITRK1 ADCY5 CDK5RAP1 DNMBP SMIM28 CREB5 SLK TSN ZNF385D ADGRB1 RRP7A SMYD2 SCAI TCERG1L MGMT MMP16 PTP4A3 CFAP126 OR2V2 KCNN2 PPP1CC PIK3R1 PDZD2 SH3PXD2A ZNRF4 PPA2 ERICH1 CBLB MTUS1 CTTNBP2 DIP2C ANKRD50 IGSF11 CSTF2T WWTR1 SLC25A45 RIBC2 CBLN3 TCL1A RNPS1 MYT1L CKB NEDD4L GORASP2 STARD3NL MICU1 FHIT ANKRD46 AREL1 GJB6 NSG2 FAM3D WDR55 SOBP MAPRE2 DGKH MMRN1 MGARP ZNF580 TLE3 PARG CPSF1 GADD45B WSCD2 WEE2 SP3 SYNPO2L ROM1 HRAS TBX5 STRN4 POU2F3 SSBP1 EPHA2 OR52E8 ECI1 PCDH9 SIK3 TZMP1 PPP3CA PAPPA MPP4 LARGE1 TSKS TFAP2C FTL HSPH1 TMEM108 EFCAB14 SERHL2 PDXK CHCHD3 ME1 ISY1 KIF1A PTPN11 CTIF TMCO6 SNAPC5 BTBD1 P4HTM PANX1 ELMOD1 PCNX2 NINJ2 C2CD2L ZCCHC3 BCKDHB SLC22A16 CCDC9 TIAM1 PTK2B GLB1L3 PTAFR SLC14A2 DYM SEC61A1 EPHA3 TEAD2 TDRD5 SCAF4 CHODL CYSRT1 ASCL2 ANKHD1 CHAT ZNF365 RNF151 WDTC1 LPP ARHGEF10 PITX2 SERTAD2 NRXN3 ZNF280D ARHGEF5 TXLNB SPAG16 SYCE3 ANKRD9 MTAP MICAL2 NPY SUSD2 ADCK5 XPA SLC30A8 LRRC36 HARS2 JAG2 KITLG NDST4 TNPO1 SAMD5 ZPLD1 ILF2 FAM187A ZNF473 ZNF226 SLN PSCA ADCY2 OGDHL JOSD1 ROMO1 BCDIN3D SPRED1 SLC37A1 L3MBTL3 TMPRSS11F KBTBD3 FSTL5 PRKCH LPAR6 ABI3BP CHD9 SCP2 CUX1 TMEM132E CXXC5 UPB1 PLVAP KHNYN KSR2 FRMD6 PTPRD FEM1A RPS19 LURAP1L ZNF592 FOXI3 EPHA7 PRKACB RP1L1 FSIP1 FIGNL2 RAPGEFL1 SCUBE2 CSMD3 SIGLEC15 LZTS3 ARID5B PCDH20 USP25 USP28 NDUFA2 SVEP1 FBXO2 TARP FBLIM1 NR3C1 FAM168A IQSEC1 MMP19 MTA2 HAO2 FIGN DISP1 IMPG1 PLAGL2 TLE1 SLC16A9 LRRC8C POPDC3 CRACR2A RAN SEM1 PPM1M RPAP3 RHNO1 BUD23 GABPB2 SASH1 BLTP1 CD70 DZANK1 KIF3B EGR2 SLC35E1 NSG1 GSAP ART3 GRB10 CINP RPL3L NKX1-1 LYPD6 CDH23 GGT1 MSH4 ERC2 ZNF408 RBFOX3 CACNG3 PLCL1 ASCL1 GOLGA4 ME3 CNBP KDM6B FASTKD5 TAS1R2 CD5 LRMDA HEXIM1 HSF1 TOX LNX2 VWF RFX3 SIK2 ROBO1 UVRAG SH3RF1 DCAF12 OSTM1 ST3GAL5 NUDT14 PAK5 SYNDIG1 GPR132 SMIM23 SLC2A3 DROSHA RHOBTB2 ANKRD33B NGF THEMIS CDH10 GAREM1 KCNG2 ANK3 NEBL FAM178B TXN WWP1 PDE5A GIGYF2 CMSS1 CPEB1 DMTF1 CDH19 EML3 GABRG3 TRAPPC9 SNAPIN KCNIP4 KCNA4 UBE2F FBXL6 KCNJ3 ANAPC10 BRINP1 AGMO CERK STEAP3 RARS2 MAP1B TM4SF4 DLGAP1 KIAA0825 TANK ZMPSTE24 PDCD2 TMEM132B MROH5 RAB28 NFATC2 FST PXDN ADAD1 TMEM67 RETREG2 GATA5 SCMH1 TTC3 MEOX1 PARL RIMS4 NRF1 PRDM1 TMPO TNS1 HELQ CNDP1 GALNT8 SAE1 FBXL22 RNF208 PSKH1 RCL1 RNF10 OR9Q2 TRIM32 TM9SF3 AREG ZNF227 DYNC2H1 RB1CC1 CD164 GATAD2B RAP2A NEO1 PLPPR1 B4GALT3 PCDH17 CLMP RNF157 PHYHD1 MAGI2 MTUS2 RARB CD37 STX1A PDCD6 OLFM1 ITGA1 GNG7 DDRGK1 STN1 TMEM117 PROSER2 KCNQ5 SERPINE2 PLB1 HAO1 CLNK PLEKHA8 RABL6 DNASE2B PLEKHG1 HRCT1 RAD51B INPP5F SNRPN DNAJC10 RBPMS2 RERE EDC3 UQCRQ ZBTB10 SLC25A13 FREM3 CPEB4 CHRAC1 BTC SLC9A3 SLC26A3 GBP4 ADGRB3 ATL3 ITGB8 KCNA10 RPL26 KCNQ1 TRPC7 GLRA3 SLC35D1 ACAA1 ADAMTS2 GASK1B CNTN1 NEK9 AK2 MFSD1 KCNK9 MGAT5 SLC35A1 IL12A CHRNA7 LMX1B NECAB3 TAFA2 CA10 RESF1 PYGO1 ZBTB35 NPR1 POMC NKX3-2 PHF3 TMEM168 KDM4C GLT1D1 NCAM2 OR5K1 GALC HECW1 ARFGEF3 ZDHHC18 CES5A LRIG3 HIF1AN MED13L GALNT14 MNS1 TTC39B STK4 PRELID2 MYO1B DNAI1 WIF1 ZNF691 PLEKHB1 EPHA5 ZNF169 DGAT1 SPRY2 SPTBN5 WNT3A HEXIM2 TTLL11 MOCS3 RHBDD1 LGSN ASXL2 IRF5 MKRN3 ARHGAP42 POLR3C PEBP4 XKR4 SKOR2 SLCO3A1 BPIFB4 IFT88 NEGR1 RPS6KA1 SPEF2 ATG4C XPO4 SERPINB11 DDX50 PIGV PCSK5 DGKA MYO18B CPT1C SLC6A1 DAB2IP TRIM66 CDK9 TMEM243 KRABD2 KCTD19 ZMAT2 RNF222 FLRT2 SNRNP27 LEMD3 BPIFB1 GHRHR KCNMB2 IL2RA GALNT16 ALX1 SCNN1A SYT10 NBAS ARHGEF15 EDNRA KIF26A SCRT1 POPDC1 ITGA9 MAPKAPK3 KDELR2 SDC1 MAML2 CD2 RHOU ADAMTS3 NOAZFP MBNL1 PTPN9 SPATA18 CBFA2T2 PAM KIFAP3 TCF12 PSIP1 GNAO1 DCAKD CCDC183 NFS1 PCDH7 LRP5 ZBTB20 TENT5A HTR4 RNGTT OTUD7B CAP1 PRTG WDR49 MMD PEX14 COA1 IQCF5 ANO6 DPAGT1 ARHGEF3 TMEM192 RBM39 ATF2 HS2ST1 ACER3 MIB2 LRIG2 UBAP1 UBN2 HOXD1 SERTM1 PPP1R36 CAMKV GCDH ATG5 DLD PURB HTR3B GABRG1 AP5B1 MCPH1 TGFA COL8A1 CYP2B6 ZYG11B PI4KA GRK3 ZFYVE28 TG CD200R1L ADO IQCB1 RAC2 GYPC NCAPG CDH17 INTS7 ZNF804A UGT2A1 GOLM1 BABAM2 HMCN1 TMEM50A CYP7B1 MAP3K5 KIF1B WDR82 ATG14 RGMB SNRPD3 PPDPFL IQCF1 S100PBP CDC14A MORN1 DENND1A HES1 CD84 KAZALD1 LAMA4 HCN1 LRTM1 EN1 GABRD RINL ZFP42 TMSB10 TMEM98 LDLRAD4 FOXL1 SHC4 DMRTC2 NDUFB10 JADE2 FSTL4 ITGB2 DEFB115 STXBP5L SLC47A1 RGS3 SRGAP3 TNFSF18 COL9A1 CYP1A1 CENPC TRIM65 NCAPG2 PTPN3 SAP30L SLC16A7 LUZP2 PHF21A DPY19L2 ANGPTL5 DYSF DMRTA1 RPS11 USP37 INPP5A SNTG1 ANXA1 ATP6V1C2 GBE1 TPO MRAP2 ELFN1 TNFSF9 AHCYL1 GPM6A MORC3 SYCE2 SEMA4C SYT12 LRRD1 IL4 UBTD2 LECT2 ACAP2 MRPS35 HSPA4L TADA1 PSMB10 PITPNC1 HADHB CRYL1 RALGAPA2 RBFOX2 DCPS GRIK5 RNF19B P2RX2 BAZ2B SFT2D2 GPR63 ELMO2 MTMR12 GALNT12 LHX8 NOL11 NGEF RPS24 INTU TESC PIK3R3 TULP3 N4BP1 KALRN GPR83 TBC1D5 CRELD2 CEP112 NIBAN2 CISD1 COA4 RIPOR1 XIRP2 LAPTM4A METTL14 ZKSCAN2 VSTM2A ZFPM1 DPP6 SRRM4 CSMD2 RPS26 GP9 INHBB IFI44 JAZF1 CBR3 CLASP1 FOXD2 RBMS1 ARMC8 C1QTNF7 EHD2 ADGRL2 DACH1 CHMP4B DYRK3 MAIP1 SMUG1 GATA6 H2AC25 ARAP3 ZNF536 TDRD10 NECAP1 RPE65 RBP1 OR4X1 ANXA3 CFAP206 PRSS27 GPAT2 CAPN5 STARD13 CTSA CSF2RA TOMM22 MYD88 MAPK3 RMI1 SNX13 SLA RBM15 FILIP1L POLE TACR1 RXFP2 CNTN5 ALG10 DOCK10 KAZN NFIB SULT1C4 FMO1 HARS1 SPAM1 CCL2 ZNF648 CBLL1 NPHP3 PPP6C LSM12 ZNF326 GM2A TMEM54 ZMAT4 GMPS RNF112 ZFHX3 EFCAB9 CDH18 MCFD2 COX18 ARID2 ADAMTS10 LALBA DGKB ZP4 GFAP ZBED8 DND1 MAP4 DNAJA2 NXN RND3 SCUBE1 KLHL27 GRIA1 DCTD SPAST EYA1 AQP8 SLC2A5 KLF1 TM6SF1 LIMA1 RPL13A PRPF18 CRYBG1 ESRRG MYEF2 HSF2 CNGB1 TFRC GMCL1 EPHB1 USP40 AUTS2 TMEM126B ATP12A MAPK10 CHCHD5 MYOZ1 SLC38A10 ANKRD17 ANXA6 RAB5C NUAK1 PATZ1 PCDHGA8 MANEA COL15A1 SHANK2 KCNJ4 ZNF521 SIRPB1 TRAPPC11 MX2 GRHL3 MPPED1 CLK4 NPY5R ADNP NFASC PEDS1 ABR GALNT13 TRPC3 SPTSSA ABHD17C CYB5R4 ATRN ZNF469 ITPR2 TRIM23 CELF4 PCMTD2 BTBD8 CLDN5 SAR1A KCNN3 MAX RMC1 KMT5B CRHR2 HS3ST3A1 EPN2 CCDC69 GPR22 GABRR1 RAB11FIP2 HOXB8 FZD5 LRRC3B SOHLH2 NBEAL1 NOD1 KIT ANKRD26 SCN7A CDH12 RETREG1 SERPIND1 PRKCZ ROBO2 GGCT CTNNA2 ATXN10 CPZ PACSIN2 ARIH2 NIPA1 ALG5 ARHGAP1 POLDIP3 CABIN1 EXD3 CD14 KANK1 XYLT1 AGBL4 TSPAN32 AKAP12 GRID1 KCNK10 TMEM68 CCSER1 CEP170 ZNF596 MED26 ABCA13 UBR4 MBD2 PRKCSH RIN3 ECPAS FTCDNL1 GYS1 LRIF1 HDAC9 TCFL5 CHKA TMEFF2 PLTP PLCE1 DPH6 SPP2 CRH ADGRL4 JMJD1C RAB27B NPLOC4 PYM1 LDAH DPM1 LSM8 HIPK1 MILR1 HNRNPA3 COL14A1 H2BC26 SENP8 CALCOCO2 MAST2 NIFK TRAIP CACNG2 ABCA3 IFT52 ISL1 RANBP17 GNAL CHRM3 PTHLH ANXA2 AJM1 REEP1 CGRRF1 RAB43 TFCP2L1 ZNF554 FRMD8 VAMP4 CDH11 SYNRG ERG GSG1 MTMR3 RCOR1 H2AX NCKAP5 KATNIP CNTNAP5 MRPL43 ST18 CD209 PABPC4L CACNA1B SNX10 FAT4 ASTN2 OXCT1 ZFP64 UCHL1 IL1A NR3C2 MYO1F ZBTB6 STIM2 ABHD5 AGRN CLEC4A RABL2B CATSPERQ EXTL3 SORBS3 AGTR1 TRAF3 MX1 KLHL1 STIL MYH15 ATP1A3 MGAT4C RFC3 MDGA2 TMEM51 ADAM29 MRPS15 LCAT STT3B SGCG RPRD2 CISH DNAH9 SOCS1 TRIQK LPCAT1 THOC3 CDH4 AMD1 SEMA4G MSRB1 RPTOR COBL CACNA2D3 NCR1 TUSC3 APLNR ODF4 GNAZ BLOC1S4 E2F1 TTLL6 PEX5L CLOCK HHIP FJX1 CFAP61 FAAH SYNE1 TENM3 SRP72 CCDC39 AMOTL2 NDUFV2 JPT2 SEL1L TSPAN10 IK TMOD2 PIP4K2A TLR4 RBM47 ATP5MC3 CNKSR3 GALNTL5 MST1R GSG1L UBE2D1 SDR39U1 DHX8 IQCF2 TBXAS1 GTF3C6 DNMT3A ARHGAP24 KYNU GOLPH3 TXNDC16 KXD1 CCDC171 KLF17 RGS8 ARHGEF12 CDK11B DCC TBC1D19 FXYD6 PCDHGA2 HMGA2 DMRTA2 CSMD1 CCDC127 MB SLC28A3 NRN1L HTRA4 NUP160 SNX7 PKDCC KCNH8 RWDD3 P3H2 GSTM1 ALOX5AP RNF150 ROR2 METTL24 FBXO4 ARNT SGK2 SLC4A5 EPHX3 SH2D3C EXOC3L4 DCAF8 PTH2R AMN TFAP2E PDE7A ASAP1 GOLIM4 CKAP2L FUT9 MIER1 CAD LLGL2 NTMT2 HYDIN LPL COL9A3 GREB1L KIRREL3 FKBP8 VIPR2 NSUN3 TBC1D30 SOX5 CTPS1 TEX47 OR5L1 SETBP1 IFNGR2 CPSF2 DNAH5 COMP WIPF2 TRPM5 NDUFB1 SAMTOR PBX3 SPOCK1 GRIK3 RBBP8 ELP2 MSRB3 FOSB FBXW8 USP3 KCNJ6 TIMP4
Column: 12864_2022_8512_MOESM2_ESM.xlsx-Table_S5_-_PBS_1-Table_S5_PBS_PSGs_detected_at_the_empirical_99th_percentile_threshold_level_by_comparing_Nigerian_cattle_vs_European_taurine_and_outgroup
Caption: with an average of ~ 4.87 × depth coverage that ranged between 4.33 to 6.**2**  Additional file 2

Genes (1323): NDUFB10 FAAH RWDD3 POLR3A FBXO15 BCDIN3D CYP7B1 DPAGT1 KIRREL3 TBC1D30 ZFP64 KLHL25 TOMM22 ARID2 GABRD DMRTA1 CXADR LMNTD1 FLVCR2 ABI3BP VSIG10L2 ARIH2 FOXL1 OR9Q2 FTCDNL1 PDXK FUT9 GMCL1 PLCL1 VSTM2A LNX2 FSTL4 PI4KA SEL1L CNTN5 SHC4 CSMD1 WDTC1 ZCCHC24 NCAM2 CNGB1 RBM26 SMYD2 SASH1 MB REEP3 HRAS SLC4A5 C4A RAD23B PRKCH GLRA3 HYDIN ASCC3 LTBR CBR3 TRIM66 OGDHL SERTAD2 KMT5B FNDC5 MCFD2 NELFE SYNDIG1 SCMH1 CCDC9 MTF2 ELMOD1 IFNGR2 EPHA7 DND1 NSUN3 NRG3 USP40 TMPRSS5 GABPB1 UQCRQ PRRC1 CHAT CATSPERQ FAT4 CD200R1L ITGB8 CRISP2 TCF7L2 MMP24 CSTF2T AGRN ITPRID2 ART3 GLI2 ERC2 CFAP61 RTN3 HES1 VAX2 ACTN1 LRIG3 INPP5F RBFOX3 ZNRF2 PPM1M SIK3 ALG5 AUTS2 HPCA DXO ATG5 AGBL4 DACH1 CLNK N4BP1 INPP5A NEBL CHRNA6 ROMO1 FBLN7 HSD17B6 ZPLD1 DLX3 MPV17 ADAMTS3 PDE9A RAB43 LCAT TUSC3 CBLB LYPD6 PCDH20 IQCF2 EN1 UBR1 CDH23 SYNRG LGSN TFAP2E HTR4 JADE2 PBRM1 GALC SNX10 SCAF4 ABCB5 SIRPB1 FGF10 TLE3 ZNF804A MAX DYSF KCNIP4 ADAM29 GALNT12 SH3PXD2A PRKACB POFUT3 HERC6 STARD3NL SETDB1 GMPS H2AX SMIM5 CAPN13 GYS1 SLC6A1 CPSF1 NDUFA2 ZC3H8 PDE7A HAO2 TENM4 TWF2 KANK1 GSG1 MYT1L UCHL1 PCDHB11 GALNT13 NCR1 PARG LURAP1L CCDC102B SIRT4 CPNE1 CTSA SERPINA6 OR4X1 GJB6 SLC35B4 DAB2IP KLF17 DEFB112 TRMT61A CD70 HSF1 LDLRAD4 RAB27B TSHZ1 TCL1A IZUMO3 PCDH17 CCDC126 ZNF169 MAN1C1 SYT10 TP63 FAM168A KCNJ6 PRR16 CISD1 AKAP12 WIF1 SNRPN PHPT1 LIMA1 PPP1CC APLNR DNAJA2 INTS7 LRP5 KALRN SPATA17 LRIF1 TGFA GYPC KCNMA1 ADTRP TM6SF1 PDGFA MYO1B FBXL6 DLGAP1 P3H2 GOLGA4 TRIM31 C1QTNF7 RNF222 TBC1D16 CDC14A RBP7 RNF10 GPR83 SCUBE1 CLSTN2 CDH11 STK4 CCNYL1 OPA1 RAPGEFL1 ROM1 SLN TSLP KATNIP OPCML WEE2 KIF26A UBE2F KITLG ITSN1 TNFSF9 CTNND2 ROBO2 ELFN1 ARAP3 AQP8 SCUBE2 TAPT1 DMTF1 ZFHX3 PLPPR1 LRTM1 CNDP1 INAFM1 LALBA GPR22 EFCAB11 THAP2 ZNF280D ARHGAP1 CBL OR2V2 LYRM1 PPP1R36 SYNE2 GRIK5 NETO2 GALNT8 MTUS2 ITGA1 CACNA2D3 CNBP SUN3 TBL3 PIK3R3 ARHGEF3 EHD4 TES MMRN1 PCDHA13 TENM3 TMED7 GPAT2 ZCCHC3 CPT1B SCHIP1 CKB BTBD1 MAIP1 TMEM243 FXYD6 CHRM3 PAH CAGE1 SLIT1 CRACR2A MED26 LAPTM4A ITIH2 IK GTF3A SYNPO2L SNTG1 TNS1 DGKH CD164 NRN1L PPP1R1C TDRD10 RFX3 AMD1 FBLIM1 CTIF LRRC36 ZNF227 RABL2B TM9SF3 UBOX5 LRMDA OSTM1 SPEF2 NECAB3 ATG4C ZNF226 VTI1A MSRB3 FANCF GPM6A SLC37A1 FRMD8 REEP1 HDAC9 THEMIS GRIK1 ACAP2 PIP5K1B SERPINB11 CA10 UGT2A1 CHCHD5 KSR2 BCKDHB CABIN1 GRID1 HS3ST3A1 INSIG2 JMJD1C PIGG RANBP9 HS2ST1 MTIF3 KLHL1 USP3 RNPS1 PXDN AARD EYA1 TRPC3 TRIM65 CMSS1 SOBP HOXD1 CD209 P4HTM MAGI2 DAAM2 NBAS MMD DIPK1A OR52E6 SUCNR1 CNTN1 SMAD3 ZNRF4 GABRG1 PABPC4L MAPKAPK3 MS4A13 FIGNL2 NKAPL GADD45A PLPPR4 SLC52A2 PTPN9 NEO1 NDST4 ZNF365 SERPIND1 PCDH9 FBXW8 COL11A2 PGBD5 PLTP THOC3 COL9A3 DPY19L2 UHRF2 TULP3 IGFBP7 PHF3 RMC1 GPHN KCNMB2 NOL4 TMCO2 RPE65 FBN3 HNRNPA3 NUP188 TSPAN32 LRCOL1 RPAP3 NEDD4L RPL3L HARS1 SSBP1 CHODL CBFA2T2 SH2D3C SP3 ITM2C TTC39B KDELR2 IFNGR1 ARNT DEFB114 CRELD2 MAML2 SPAG4 CELF4 ASAP1 SLC16A1 PBLD BTBD8 OLFM1 TRPC7 SCNN1A RHOU CPEB1 MKRN3 LRRC7 JOSD1 SLK SETBP1 COL14A1 JAZF1 DLD SUSD2 KCNG2 XDH SDR39U1 GUCD1 NCOA6 FILIP1L LRRC3B SLC26A3 HHIP TMSB10 CAD ZNF554 CLASP1 JAG2 KLF7 GLT1D1 RBPMS2 DEF6 PDZD2 FANK1 SSRP1 ATP6V1G3 SNX13 CHRNA7 E2F1 SLC22A16 POU3F3 STN1 RND3 ITGB1BP1 FJX1 ZP4 CD48 LPCAT1 CHD7 HADHA BRINP1 MRPS15 HYCC1 UBE2D1 CRPPA WIPF2 LRIG2 FOXI3 LHX8 DCUN1D3 SHANK2 NVL POPDC1 SPAM1 XKR6 ASB13 SLC2A5 SCN7A PRTG PLEKHG1 TJAP1 OR5C1 CDK19 MNS1 PKDCC ARMC8 XYLT1 SLC14A2 LYZL1 PIK3R1 FSTL5 KCNN3 COX18 RBBP8 RGS8 EPHA3 XIRP2 ZMAT4 FZD5 ANKRD17 TULP4 ARHGEF12 SEC61A1 RINL LLGL2 CRYBG1 RANBP17 TRPM5 CSMD2 FRY SAXO1 CAMKV BCL11B MPRIP PEDS1 CRAMP1 RNGTT MMP24OS GSG1L LEMD3 DCAKD NTRK2 RAP2A SNRNP27 GBP4 RCL1 ANGPTL5 ZDHHC18 SIK2 SFTPD TRA2A NEK9 KCNN2 PCDH18 MLN INHBB FAM187A MPPED1 DOCK4 KIT PLEKHA8 MAP4 GCLC SPATA18 SLC35D1 ABCA13 SKOR1 ABHD5 DNAJC10 CALCOCO2 LPAR6 UQCC1 P4HA3 CCDC171 ISL1 CDH19 MYOZ1 TBC1D22A SLC35E2B CPM PRDM1 FHIT PTEN FZD3 SLC9A3 ASCL2 FOXM1 HCN1 NFS1 IL18RAP CXXC5 LRRTM4 TESC NIPAL1 CD37 LRRC8C SLC6A17 JRK ATP12A SYNE1 RNF151 SLC12A2 MMP19 CERK VARS2 SENP8 ADAMTS2 RMI1 TSN ST18 CLDN5 MINDY3 CYP2B6 HSF2 ZNF521 RAPGEF2 SH3BP5 GLDC AGMO CLEC4A ECI2 FYTTD1 RHOT2 TRAF3 CDKAL1 S100PBP HELQ MED13L GCDH TUT7 ZBTB10 FZD1 FOXP4 POMC CXCL13 MTUS1 TENT5A GP9 PDCD2 MTMR3 SEMA5B KCNH5 CRHR2 CBX4 ATP6V1C2 NCAPG PARP14 KCNK10 ADCK5 TXN HARS2 CACNG2 TULP1 GABPB2 SLC2A3 ELP2 ALG10 KDM6B SLC36A2 PSMB10 SLCO3A1 PYM1 EPN2 TMEM68 SCRT1 CAMKMT DPY19L4 PINX1 TMEM132C CHRAC1 ANKRD46 USP37 PTPN11 ZFP42 PID1 SF3A3 GLRA1 GATB TMOD2 ESRRG CEP170 WDFY1 DMRTC2 MTA2 NFATC2 RPTOR PEX19 HRCT1 LZTS3 SSBP2 TXLNB GTF3C6 ADAMTS10 RCOR1 IRF5 SLC2A12 STX16 PAK5 SDC1 GBE1 SRP72 CDH10 UBTD2 DOLK TACR1 NR2E1 PCDH7 HEXIM1 STARD13 IL12A IQCF1 SORCS2 PAPPA SLC25A13 STIM2 GALNT14 COMP ODF4 DGKA PBX3 DEFB115 ALOX5AP PTPN3 RPRD2 PSCA ARHGAP28 ZKSCAN2 CPED1 TG CHCHD3 COBL RAB11FIP2 AREG SLC35E1 SLC38A10 EFCAB9 SPTSSA SEMA3C LMX1B PKHD1 DMRTA2 MARCO SF1 ME1 DNAI1 NKX3-2 KBTBD3 METTL24 NECAP1 IQCF5 TIPE3 LUZP2 ANKRD26 ZMAT2 FOXF2 ATRN GAREM1 PURB CCDC39 PEX5L RARB SEMA4G C2CD2L TRAPPC9 PRRX2 ATL3 MCPH1 LRP1 GRIA1 PRIM2 ITGA9 CDK9 CYP1A1 PPHLN1 WDR82 SH3RF1 AP5B1 MYH15 ZNF839 TCERG1L HAO1 TMCO4 ATXN10 ANK3 PROSER2 KLF1 EXD3 SNAPC5 CDKN2A ZNF648 TNPO3 MICU1 KIFC1 NT5DC2 IMPG1 EFCAB14 MX1 GNG7 PPP2R3A TERB2 SLC18B1 RNF150 MAP1B TARP TBC1D5 RPS24 MICAL2 CDH12 BAZ2B MST1R NDUFV2 VAMP4 NUP160 TH PRELID2 PPDPFL WDR49 PRKCE RAPGEF6 B4GALT3 RNF19B SPAG16 RIN3 FOXD2 PCMTD2 ERICH1 OR52E8 FASTKD5 IL2RA HEXIM2 MIER1 ST3GAL5 PREP HAS2 KL TCF12 STT3B GADD45B NIPA1 MX2 POLDIP3 ASCL1 ARHGEF5 DLG2 CINP BTC RUNX1 JMY SRRM4 FBXL22 TMEM50A MKLN1 KCNQ5 CDK11B MGMT GASK1B CD5 CPSF2 UBE3D TEAD2 ZMPSTE24 FBXO2 TMEM252 MSRB1 SPOCK1 RHNO1 PIM1 CRY1 SHB PRSS27 RPS19 ADGRB1 NKX1-1 PRRT4 ARHGEF15 FAM135B MGA MYO18B DDX50 ZNF580 PEBP4 INTS9 ARID5B SUSD6 OVOL2 DIP2C METTL14 NCOA1 EPHA5 RNF220 FAM3D RB1CC1 ZNF596 PTPN12 CCDC69 RIC8B ADGRL4 PATZ1 SLC30A8 KHNYN CDH17 TAFA2 XKR4 PHB1 STEAP3 SERTM1 MAST2 ERG CORIN PTPRB NEK1 MBD2 MACF1 FBXO4 ABR BBS7 GGT1 CASP4 WHR1 DNAH5 TRIQK BTBD3 TNFSF18 TBX5 HIPK1 CCBE1 CARF KCNJ3 LPP TRAIP SPAST TAS1R2 ANKRD50 TTC3 GALNTL5 GPR63 DPP6 TMT1B NFASC ABI3 BLTP3A IGSF11 GOLPH3 SERHL2 CRYL1 GOLIM4 THSD4 BCHE ADGRB3 RAB28 TMCO6 RNF168 TCFL5 NOAZFP WWTR1 ANKRD9 CPZ RAB5C ECI1 ELL KIFAP3 SOHLH2 SLC35F4 ANXA2 IFT88 AK2 HSPA4L DSTYK BACH2 RERE OTUD7B FRMD6 GLI3 CCDC82 CDH18 SYCE2 FOXN3 OXCT1 CCDC183 FST RP1L1 MGAT5 FOSB CSMD3 CTTNBP2 KYNU VWF COL15A1 ITGB5 CDH6 NGF CCDC40 OR5K1 SCP2 PLB1 CNTNAP2 XPO4 COL8A1 PRR18 NPY5R SLC66A2 TMPO SPINK2 SNX7 EPHX3 TCP11 CUX1 KPNA5 PTK2B CEP112 MDGA2 SERPINE2 DYDC1 NPC1 KAZN CFAP126 CLDN12 GSAP CNOT6 TARBP1 UQCC5 RBMS2 TMEM98 CAP1 PARD3B RUNDC1 PLEKHB1 ADO IFT52 AMOTL2 VEPH1 SGCG ZNF354A SUGCT CDH2 OXR1 PCSK5 GDF10 RIPOR1 IFNK COA1 AASDHPPT CENPC CCSER1 ABCA3 ZNF784 AGTR1 DYM CD14 TSSK4 CTNNA2 KCNK9 DCAF12 NUDT14 PHOSPHO1 ITGB2 RNF157 PLVAP TRIM21 XCL2 RAD51B PDE4D GIGYF2 DOCK1 TEAD3 BLOC1S4 TRIM32 SIGLEC15 SCGN RXFP2 NXN CADM1 DENND1A PHF21A SOX5 PLAGL2 BTBD9 GALNT18 PXN RUFY4 CPNE4 GDAP1 DGAT1 KIF1A TTLL6 PTPRU HSPH1 NINJ2 SLC28A3 KRABD2 ZNF622 QDPR CYSRT1 PRKCSH FAABTP KCTD19 SLC22A23 CACNA1B NRXN3 NSG1 CLK4 ZNF469 AHCYL1 IL16 GM2A KLHL27 DNMBP TSNARE1 TMEM117 KCNA10 MRPS35 ABHD17C FREM3 PSKH1 FKBP8 NSG2 ATP8B1 TRAPPC11 KHDRBS2 NUAK1 PSMB7 FLRT2 TMEM192 RBFOX2 ADCY2 ANXA1 GRIK2 PPP3CA GRK3 ODC1 RALGAPA2 RPL26 DCAF8 LAMA4 SRGAP3 CFAP299 ATP1A3 MAPK3 CLMP NIBAN2 TZMP1 CACNG3 GSX2 ZNF691 RPS26 POPDC3 TMEM108 SLITRK1 MBOAT1 DYDC2 SNRPC EDNRA FCHSD2 CGRRF1 ASXL2 SEMA3D SVEP1 CBLN3 POLR3C TOR1AIP2 TICAM1 SLAMF8 KY PRKCZ OR5L1 GREB1L RBM15 SYCE3 MYO1F SPTBN5 HIF1AN KDM4C UBR4 SAR1A ZMIZ2 RESF1 ZNF536 BPIFA3 MANBA MAP3K5 EML3 ANXA6 TFCP2L1 PACSIN2 FEM1A CEP192 GSTM1 ISY1 NR3C1 EDC3 TBC1D19 MYT1 GATAD2B GADD45G UTRN TLE1 ZNF592 UBN2 TIAM1 PCDHB14 DDRGK1 KIAA0825 CCR6 NRF1 CHD9 IL4 NIFK NBEAL1 SLC16A7 SFT2D2 SLC16A9 NAA35 TXNDC16 SLC5A3 RABL6 ZBTB20 GOLM1 CREB5 RIBC2 CCDC127 NOX5 TM4SF4 AQP7 AJM1 MTAP CYP19A1 NOL11 ACTR3 OR1K1 RCHY1 MRTFA ITPR2 AGTPBP1 YIPF5 URM1 NMNAT1 CD276 RBM39 GFAP RETREG1 TMEM54 CISH ASTN2 SEM1 DISP1 MYEF2 ANXA3 AMN BTF3L4 CBLL1 EHD2 MIB2 TTLL7 CDH4 PAM UBAP1 ACER3 CES5A UBE2Q2 SOCS1 WDR55 NOVA1 TMEM67 PPM1L PRKN ABCC10 PHYHD1 CD2 CELF1 LSM12 KIAA2012 EDC4 ZNF408 ZFPM1 NXPH4 MORC3 PDP1 RNF208 PRAG1 RPS6KA1 GYPA SNRPD3 STK39 TDRD3 GLB1L3 STRN4 SAP30L STC1 POU4F1 LECT2 ECPAS NFIB ADAD1 ADGRL2 KXD1 RGS3 MAPK10 RRP7A CMC1 GRIK3 TMEM51
Column: 12864_2022_8512_MOESM2_ESM.xlsx-Table_S6_-_PBS_2-Table_S6_PBS_PSGs_detected_at_the_empirical_99th_percentile_threshold_level_by_comparing_Nigerian_cattle_vs_Asian_zebu_and_outgroup
Caption: with an average of ~ 4.87 × depth coverage that ranged between 4.33 to 6.**2**  Additional file 2

Paper: PMC9012019 (part 1 of 2)
